Source: Rummagene, which extracts columns of genes from supplementary tables. Genes are given as human symbols even where the study used another organism, and not in the table's order.

Genes (12): ERBB2, ERBB3, ERCC2, FGFR3, HRAS, KDM6A, KRAS, PIK3CA, RHOA, TERT, TP53, U2AF1
Column: mmc1.docx-2-Mutations

Paper: PMC12182801
